Gene lists read by software from the paper's tables and supplementary files (Rummagene). Names were converted to human gene symbols, whatever the organism studied; row order is not kept.

Genes (22): AGT, BRINP3, CAMK4, CDH20, CLVS2, CSPG5, F3, GABRA5, ISLR2, ITPKC, NCAN, OCLN, SLC8A2, SNCG, SPHKAP, SYCP1, TGM4, TMEM59L, TRARG1, TRPM2, WDCP, WNT8B
Column: mmc1.xlsx-Table_S10-Unnamed_1

Paper: PMC13594878
